Paper: PMC6076394
Gene lists read by software from the paper's tables and supplementary files (Rummagene). Names were converted to human gene symbols, whatever the organism studied; row order is not kept.

Column: 12967_2018_Article_1589.nxml--Gene_symbol
Caption: sharing different pathways. Nodes of the graph represent the 30 genes reported in Table **2**  Table lists the gene symbol and the KEGG pathway of selected genesFYNNFATC1EGFTGFB3CASP9GAB2APC2SPI1FCGR3BCD28SLIT2E2F5FZD2CFL1MAP3K5
Genes (15): PDPK1, ACTN1, ID2, LCP2, CD3E, LAT, CSF2RA, RHOD, HGF, CRK, BMP4, TNF, COMP, PPP3CB, PTPN11

Column: 12967_2018_Article_1589.nxml--Gene_symbol_1
Genes (15): E2F5, SLIT2, GAB2, FZD2, FCGR3B, TGFB3, CASP9, CD28, APC2, FYN, NFATC1, CFL1, EGF, MAP3K5, SPI1
